Paper: PMC8954634
Source: Rummagene, which extracts columns of genes from supplementary tables. Genes are given as human symbols even where the study used another organism, and not in the table's order.

Column: NIHMS1006645-supplement-Table_S7.xlsx-Biotinylation_Sites-geneSymbol
Caption: 6, 1,122 of which were observed in at least two replicates (Fig. 1c and **Supplementary Table 7**)
Genes (518): MALSU1 NADK2 IBA57 DNAJC19 EEF2 NDUFAF3 VWA8 ETFA COQ9 MGME1 LDHA ATPAF1 RBBP7 NDUFS1 TMEM223 HSPE1 BCS1L PDP2 SND1 BCKDK CLPP MTIF2 ATP5PO TBCA PPA2 TIMM44 MRPS34 DNAJA3 MRPL58 MACROD1 TOGARAM1 PNPLA8 IMMT PTPMT1 PDSS1 NT5DC3 HNRNPA0 CPT2 IDH3B TARS2 NDUFS8 UQCRC1 MRPS16 MRPS15 PDPR NOA1 NDUFA6 SRSF7 DDX3X ACAD8 NIF3L1 NFU1 HNRNPA1 HMGB1 SPR CNBP METTL15 EIF3CL MRPS5 YWHAQ ECSIT ATP5F1C PPA1 MRPL24 ACSS1 EIF4A2 COX7C DBT ACTA1 CAP1 CCDC51 RBMX GUF1 IDH3A NARS2 COX5B PDHB NUCLEOLIN ACADSB PMPCA MRPS18C MTNAP1 GTPBP8 NDUFAB1 ACO2 ECHS1 HNRNPAB HNRNPM IDE MRPS9 SLC25A3 UQCRB LYPLAL1 PABPC1 GTPBP6 CTPS2 RDX CS FLNA CFL1 EPHA8 ATP5F1B PMPCB RSAD1 MRPL39 DGUOK NDUFB6 MT-ND1 ACAT1 ERAL1 TARS1 CAPZA1 PREPL MRPL55 HSPA9 MRPL33 PPP2CA DARS2 PDF ACAA2 AARS2 RPS10 SLC30A9 SLC25A13 TRUB1 TRMT10C ATP5IF1 TRMU CHDH GTPBP10 DMAC2L KARS1 GLDC PDK1 ALDH7A1 SIRT3 COX7A2L FXR2 OAT GCSH C8orf82 NDUFS3 MCU NDUFB8 MRPS18B POLRMT GPX1 GRSF1 PITRM1 CTTN YARS2 NDUFAF1 EARS2 ALDH6A1 MRM3 DDX39B MRPL46 GFM1 SARS2 MARS2 NLN YWHAB NAA50 TRMT5 MT-ATP8 FLNB TLN1 FASTKD5 SDC2 CBR4 HSP90AB1 MRPS31 SUCLA2 ACOT2 MRPS6 GCDH BCLAF1 LETM1 TACO1 RUVBL1 TIMM50 MTERF3 TMLHE FASTKD1 THRAP3 VTA1 GRPEL1 FLAD1 AFG3L2 HSPA8 SLC25A40 CDC37 ATP5PB ECI1 MRPS30 FASTKD4 CAPRIN1 AHCY EIF4A1 MTHFD1L TMEM65 PCCB TAF15 PCF11 ALKBH1 TUFM CYC1 CTNND1 GPT2 GLRX5 ATP5F1A OXA1L ECH1 COQ3 DLD RPL3 HNRNPA2B1 DCTPP1 NDUFA10 PLS3 ME2 ACTG1 MRPS35 ACSF2 GATB MRPL12 TIGD2 TST OXNAD1 RAN RAB1A DAP3 ETFDH NDUFAF2 MCCC2 NIPSNAP1 RAB35 ACADM CALM2 SLC25A20 MRPL32 DNAJA1 ATP1A1 PDCD5 TSG101 AFDN L2HGDH FAHD1 MRPL35 PCBD2 MRPL41 VIM SPTAN1 MRPL15 HNRNPC KHDRBS1 NDUFA7 PDK3 NIPSNAP3A TAMM41 MRPL3 SLC25A5 POLDIP2 NDUFS4 UQCC1 DHX9 FDPS TFAM AASS MRPS17 SUPV3L1 NDUFS6 NDUFB4 SERBP1 CLTC FDXR PARP1 MMUT PPM1G NDUFAF7 MRPL13 PDHA1 MRPL1 ETFB SLC25A42 LRPPRC SDHA SUCLG2 ISCU ATP5MG MLH3 ABHD11 PKM HDHD5 MRPS25 LYRM4 ELAVL1 MRPL9 MIPEP MRPL48 ALDH18A1 ISOC2 PARK7 RIMS1 VARS2 LONP1 OGDH HADHB NTPCR PDK2 EIF5A NDUFV3 SUCLG1 OXCT2 NENF HNRNPL MRPL19 G3BP2 RAB7A EEF1B2 GOT2 RANGAP1 TRMT11 ABCB7 MRPS14 MRPL14 PARL TBCB TFB1M HSPD1 PCCA EIF1AX ALYREF PDE12 MPHOSPH9 HSP90AA1 MSRB2 SLC25A33 LAP3 MRPL28 PUS1 PC SHMT2 MTO1 NFS1 ALDH5A1 UQCRQ STOML2 IDH3G HADHA GLS NDUFV2 SDHAF3 NSUN4 PDP1 MRPS10 HARS2 KPNB1 ECHDC1 GLUD1 SLIT2 ATAD3B NNT CDK5RAP1 FH COASY PRDX3 FAM162A COQ8A IARS2 UBE2M HSDL2 IDH2 DHX30 KYAT3 RPL5 RARS2 ATP5PD RCC1L MRPS2 TAGLN2 MRPL22 TSFM MRPL40 SLC25A11 COQ5 HPRT1 RACK1 SDHB H2AX FASTKD2 UQCRC2 NIT1 CLPX CRAT PNPT1 ARG2 EIF4A3 XPNPEP1 ENSA RTN4IP1 CPOX HDHD3 CCT6A MRPS7 LDHB BPHL SLC25A24 NDUFA12 MRPL37 RUVBL2 CRYZ NGRN MRPS23 NDUFAF5 MRPS27 MDH2 NDUFA5 TMEM70 SSBP1 CACYBP NSUN2 NDUFB9 TUBB4B MRPL30 PLIN3 MRPL27 MTERF4 HADH BCKDHA KHSRP ATP5MK ACAD9 PEBP1 ERH KGD4 HNRNPA3 MRPL44 CTNNB1 POLG TFB2M SFXN1 FKBP3 MRPL54 SPRYD4 DHTKD1 STIP1 HNRNPK MRPL36 PRORP HNRNPH1 TRIT1 ALDH2 ALDH1B1 RPS2 G3BP1 CISD3 MRPL11 ST6GALNAC1 ACOT9 ATAD3A PGD MRPL34 CYP51A1 FECH SRSF3 NT5DC2 COQ7 HINT1 UQCC2 PACSIN2 MRPS22 MTHFD2 LAMTOR1 MRPL16 GATD3 PPIP5K2 TRAP1 ABHD10 FDX2 HSPA1A LARS2 PYCR2 IMPDH2 ECI2 EPRS1 EMD MRPL49 H4C1 JUP QRSL1 PTCD3 CKB ALAS1 MRPS18A DTYMK THEM4 NDUFA2 CDV3 COX4I1 ATPAF2 NDUFAF4 WARS2 PDSS2 ATP5PF OXSM YBX1 THOC1 TUBA1B HSCB MRPL45 CORO7 HINT2 ACSF3 ALDH1L2 COX5A FKBP4 PLPBP

Column: NIHMS1006645-supplement-Table_S7.xlsx-Biotinylated_Transmem-geneSymbol
Caption: 6, 1,122 of which were observed in at least two replicates (Fig. 1c and **Supplementary Table 7**)
Genes (54): AFG3L2 NNT MT-ND1 ATP5MK TMEM70 MT-ATP8 IARS2 COX7A2L NDUFB4 EMD NDUFB8 ABCB7 PARL MTNAP1 COX7C MCU CPT2 SLC25A20 CYP51A1 IMMT TIMM50 SLC25A40 ATAD3B ATAD3A OXA1L SDC2 CCDC51 ST6GALNAC1 PNPLA8 CPOX NDUFB6 ATP5PB FAM162A CYC1 BCS1L ALDH6A1 LETM1 SLC25A42 SLC25A33 SLC25A11 DNAJC19 ACSS1 TMEM65 SFXN1 EPHA8 SLC25A5 FDPS COQ8A ATP1A1 SLC25A24 SLC30A9 SLC25A3 TMEM223 COX4I1

Column: NIHMS1006645-supplement-Table_S7.xlsx-Biotinylated_Transmem_Mito-geneSymbol
Caption: 6, 1,122 of which were observed in at least two replicates (Fig. 1c and **Supplementary Table 7**)
Genes (45): OXA1L MCU IARS2 ATP5PB TMEM65 CPOX LETM1 ATAD3B SLC25A42 ABCB7 FAM162A DNAJC19 FDPS SLC25A5 COQ8A NDUFB4 MT-ND1 SLC25A24 PARL BCS1L AFG3L2 TMEM70 NDUFB6 COX7C MT-ATP8 SLC25A20 SLC25A33 COX7A2L SLC25A3 IMMT COX4I1 CCDC51 NNT CPT2 NDUFB8 ATP5MK SFXN1 SLC25A40 CYC1 ACSS1 ATAD3A SLC25A11 TIMM50 TMEM223 ALDH6A1

Column: NIHMS1006645-supplement-Table_S7.xlsx-Biotin_Transmem_Mito_Topo-geneSymbol
Caption: 6, 1,122 of which were observed in at least two replicates (Fig. 1c and **Supplementary Table 7**)
Genes (21): LETM1 SLC25A20 COX7C ATAD3A NDUFB6 NDUFB8 ATP5MK IMMT ATAD3B TIMM50 SLC25A24 NDUFB4 NNT SLC25A3 DNAJC19 CYC1 CPT2 BCS1L PARL OXA1L MCU

Column: NIHMS1006645-supplement-Table_S8.xlsx-Sheet1-Gene_symbol
Caption: are well characterized with respect to compartmental localization and membrane topology (Fig. 2a and **Supplementary Table 8**)
Genes (52): ATP5F1A SDHA UQCRFS1 MT-CO2 ATP5F1C COX8A UQCRB ATP5PD UQCRC1 MT-ND2 NDUFS8 COX6A1 ATP5PB NDUFV2 UQCR10 CYC1 COX6B1 MT-ND4L COX5B COX5A ATP5F1E MT-CO1 ATP5F1B NDUFS3 MT-ATP6 NDUFV1 ATP5MC1 COX7B MT-ND6 COX6C NDUFS2 ATP5PF UQCRH MT-CO3 UQCRC2 ATP5F1D SDHC COX7A1 UQCR11 COX4I1 COX7C MT-CYB MT-ND4 MT-ND3 NDUFS1 SDHD UQCRQ SDHB MT-ND5 ATP5PO MT-ND1 NDUFS7

Column: NIHMS1006645-supplement-Table_S6.xlsx-Biotinylation_Sites-geneSymbol
Caption: sharp contrast, we identified 1,695 biotinylation sites using the antibody-based-enrichment workflow (Fig. 1b and **Supplementary Table 6**)
Genes (743): COX5A RSAD1 GRPEL1 MRPS31 TARS2 CAPZA1 EEF2 MMP16 PLIN3 MARS2 ACOT9 SDHB MTERF3 TIMM44 TUFM FKBP3 SCYL1 MRPL35 ALDH7A1 PPA1 NDUFB3 RTN4IP1 FMR1 MRPS18B SLC25A35 MRPL12 HNRNPM PGAP3 SIRT3 MYH9 ATPAF1 MRPS27 UQCRC2 MTRFR TRMT11 EARS2 CDC14A PNKD KPNA5 FAHD1 ZNF695 RBM25 MT-ATP8 CFL1 YWHAQ NIF3L1 ACTN1 RPS2 MRPS35 SETDB1 CALM2 PITRM1 CDC37 SARS2 NLN NDUFS8 GATD3 MRPS9 RPA2 GTPBP6 GLS RBMX ENSA MICU1 HSCB GUF1 PKM COX7A2L LAP3 DHX9 OXSM MRPL23 PARK7 NOX3 LYPLAL1 GOT2 CBR4 LIAS NDUFV3 C8orf82 COQ9 NTPCR S100A11 THOC1 ICE2 RPS14 HSPA9 NDUFS2 UQCRB IDH2 C4orf33 MRPS5 TOGARAM1 IBA57 BAAT PPM1G PMPCB MPST NDUFAF6 OXA1L RACK1 SUCLA2 MRPL16 DDX3X KYAT3 ELAVL1 PPP2CA HSDL2 DLD PCCA RANGAP1 EIF5A ACSF3 KCNE4 MRPS34 IARS2 GTPBP10 ATAD3A ALAS1 MRPL45 KPNB1 NGRN CNBP ALDH5A1 RPL5 TFB1M MT-ND1 SOD2 ABHD11 NDUFAF1 APRT SCAMP3 PRORP OAT NDUFB4 EXOC1 SUPV3L1 KTN1 IDH3G ERH RPS10 CPSF6 RAB35 UQCRQ CCDC180 SLC25A28 KARS1 ACADM TOP3A RBM3 SLC25A40 MTHFR DBT RUVBL1 SLC44A5 TLN1 NDUFA10 MRPL9 HSP90AB1 MRPL24 SUCLG1 RAB14 HDHD5 AFDN LETM1 HADHB ACSS1 FASTKD2 PPTC7 RIMS2 ACOT2 DNAI3 MRPL27 CDK5RAP1 MRPL21 DDX1 PARP1 ATP5PF EIF4A2 OR2T27 PRC1 AKT2 RPS9 NDUFS1 DCP1B DMAC2L GADD45GIP1 CACNA1D TSG101 FAM162A HNRNPA1 TXN2 MARVELD2 PDE12 COX5B PRDX3 USP46 ELAC2 MRPL15 ATP5F1A QRSL1 RCC1L ANXA2 TIGD2 CAND1 EDC4 PHPT1 ACO2 TTN TBCB TXNRD2 EPS15L1 SDHA DHTKD1 EIF3I GPX1 ACTL6A CLCNKA MTHFD1 SLC25A3 NAA50 COQ5 IDH3A MRPS26 HSPD1 TAMM41 ATP5MK BCKDK NDUFAF4 BAG3 SLC38A11 MRPL49 AARS1 SLC25A13 GPT2 PRMT5 L2HGDH TRIT1 SRSF7 NDUFAB1 CACNA1C MRPL36 ABCC4 RAB1A CERK MRPS15 IMMT LARS2 NDUFB8 HSPA8 TARS1 CCDC51 WARS2 KIF3C PUS1 OXCT2 PER3 UQCRC1 FH PLS3 TUBA1B TMLHE ATP5MG SRSF8 AHCY MSRB2 TUBB4B NDUFB9 AIMP2 PPIP5K2 EIF3L ACADSB MTMR3 LAMTOR1 FDX2 CTPS2 MRPS23 MCU DYNC1H1 SMC4 SHMT2 PDK2 AARS2 VIM CTNNB1 TAGLN2 ECSIT TDRD5 NDUFV2 CS VWA8 HSPA1A ARG2 SLC2A12 SNRNP200 ANGEL2 RAN NIPSNAP2 ATAD3B ST6GALNAC1 NDUFA12 SLC25A42 DOCK10 MRPS7 ALDH1L2 GLUD1 DGUOK PCCB FASTKD4 MRPL58 ACAD10 TRAP1 DNLZ TLCD3B VTA1 SATB1 DCTPP1 ALDH18A1 CORIN PTGR3 KHDRBS1 ATP5IF1 ATP5PO TTC21B EPHA8 EIF3E NDUFAF7 NOA1 SREK1IP1 MRPL47 ETFA BCS1L MYT1L ACTA1 BCKDHA EPRS1 FUS SPG7 YTHDF3 MRPS30 TWNK MMUT ECHDC1 TRMU SLC25A15 GCAT NIPSNAP1 TMEM65 PACSIN2 CYC1 SIRT5 ATPAF2 TMEM223 ALYREF OGDH PDK1 GFM1 SLC25A5 OR2S2 HAGH EEF1B2 ECH1 ETFB MRPL1 MIPEP COASY MALSU1 CHDH ARF3 MRPL11 APEX1 HMGB1 COX4I1 IQGAP1 SLC25A20 GRSF1 ECI2 ALDH6A1 MRM3 PDHB BCLAF1 COX7C CTNND1 SLC25A33 TIMMDC1 SSBP1 MIMS1 MRPS17 HADH PDP2 STOML2 TMEM70 THEM4 RPS13 TRMT5 NASP SLC38A2 NFU1 CPOX OSGEPL1 RAD52 FASTKD5 TRIM65 FAM120A ARL2 TRUB2 SYVN1 PNPLA8 RBBP7 SLC25A11 COPS2 PA2G4 PYCR1 RGPD8 MRPL28 ETHE1 UBE2M RAB7A RPL3 EXOC4 STIP1 TBC1D9 GLRX5 SDHAF3 SFPQ CARHSP1 TST HNRNPA2B1 APC MRPL32 SPTAN1 SLC30A9 PGRMC1 THRAP3 SLIT2 MRPS2 FDPS ACAA2 MRPS18C ATP1A1 NT5DC2 HNRNPL DHX30 NDUFS4 NDUFS7 NDUFS3 PGD IDE PDHA1 NNT AFM TFAM MTFMT COQ6 LMNB1 CCT6A SRSF3 EIF4A1 FDXR MTERF4 VARS2 LYRM7 DTYMK TRUB1 BPHL MRPL13 FASTKD1 EIF4A3 ZNF224 FECH COQ8A PDF ALKBH1 YWHAE CISD3 PDSS1 PREPL TRMT10C MRPS22 CFTR EIF3D RDX HINT2 TOP1MT NME6 SRRM2 MRPS6 NSUN2 MRPL55 OCLN SLC25A16 ALDH1B1 PACRGL CDV3 GUSB PARL MRPL42 AMOT HNRNPC DARS2 TFB2M IMPDH2 PDP1 PDSS2 UQCC2 MRPL41 ZNF30 PFN1 ATXN2L PPA2 ALG11 ABCB7 MRPL34 LRPPRC XPNPEP1 PPEF2 D2HGDH RIMS1 ACTG1 ASNS NIT1 ERAL1 GCDH CAPRIN1 MRPS24 HSPE1 PNPT1 PGAM1 MRPL46 NDUFA2 CYP51A1 PC SPRYD4 CCT4 MCCC2 NARS2 TUBGCP2 SLC1A5 MRPL37 PDCD5 OXNAD1 ETFRF1 ATAD5 ATP5F1B HSPBAP1 NDUFAF3 GUK1 PEBP1 PSMD10 IDH3B CLTC ABHD10 ATP5PB LDHA ISOC2 EIF4H LACTB2 HNRNPH1 HNRNPAB MRPL33 NIPSNAP3A POLG NDUFA6 CLPX EIF1AX SPNS1 DSG2 GATB MRPS16 ACAT1 POLRMT CKB LBR MDH2 POLDIP2 ATP5PD SLC25A24 NDUFAF5 RARS2 SPR COQ3 MACROD1 NDUFS6 RPS3A PMM2 FLNA MGME1 H2BC12L FXR2 TBCA CHCHD1 PCK2 BCAT2 MPHOSPH9 ECHS1 LYRM4 HNRNPH3 LONP1 MRPL54 ACAD8 GFM2 ATP11C ACSF2 DAP3 SDC2 NUCLEOLIN GTPBP8 CRAT PABPC1 VCL HSD17B10 HADHA PCF11 EMD DDX39B PPP1CA EIF3CL G3BP1 CLPP EIF4B MTHFD1L JUP ZNF384 DNAJA1 HSP90B1 MTNAP1 H4C1 BCL9L GCSH MRPL3 METTL15 MRPL38 ADAMTS9 HNRNPA3 MAGOHB TJP1 FOXRED1 LDHB RUVBL2 PLPBP ME2 MRPS25 NFS1 RANBP1 ISCU HARS2 PTPMT1 MTIF2 NDUFB6 PCBD2 MLH3 HMGCL RPL26 UQCC1 PTCD3 HINT1 HPRT1 SPECC1 NT5DC3 MRPL30 ANKIB1 HNRNPK YWHAB HDHD3 CACYBP HNRNPA0 MRPS11 PMPCA MFF SUCLG2 MRPS14 NDUFA7 PAOX G3BP2 CORO7 MRPL40 RPUSD4 CAP1 MRPS18A SND1 PDPR CCDC59 NSUN4 NENF MRPS10 MRPL22 AFG3L2 MTO1 ALDH2 TACO1 PPP1R14B CTTN MTHFD2 ETFDH HSP90AA1 MCUB MRPL39 GLDC MTCL2 SERBP1 RPS12 MRPL20 RFK SFXN1 DNAJC19 MRPL48 CPT2 CIRBP PNPLA3 NDUFA5 SUGT1 TSFM FLNB BCKDHB TIMM50 FKBP4 AASS ATP5F1C NADK2 COQ7 ECI1 PDK3 YARS2 YBX1 GLRX2 H2AX KHSRP KGD4 MATR3 RPUSD3 MRPL14 MRPL19 DNAJA3 TAF15 EEF1D CRYZ NDUFAF2 ACAD9 CPS1 FLAD1 MRPL44 ADGRV1 PYCR2

Column: NIHMS1006645-supplement-Table_S6.xlsx-Biotinylated_Transmem-geneSymbol
Caption: sharp contrast, we identified 1,695 biotinylation sites using the antibody-based-enrichment workflow (Fig. 1b and **Supplementary Table 6**)
Genes (97): ADGRV1 CCDC51 SPG7 DSG2 SPNS1 SLC25A15 ATAD3A GUSB PARL MT-ATP8 SLC25A24 TLCD3B NDUFB3 SLC25A42 IMMT TMEM223 FDPS CYP51A1 ALDH6A1 CPT2 SLC25A11 ACSS1 SLC2A12 ATP5PB KCNE4 PNPLA8 PNPLA3 TMEM70 SLC25A40 ATP5MK NOX3 TIMMDC1 ST6GALNAC1 CORIN OCLN TIMM50 CACNA1D MCU IARS2 MMP16 SLC30A9 EMD NDUFB4 SLC25A33 PGAP3 SLC25A20 MFF SFXN1 CACNA1C ABCC4 TMEM65 PNKD PGRMC1 SLC38A11 MARVELD2 CFTR CPOX SLC44A5 KTN1 CYC1 EPHA8 LBR LETM1 SYVN1 NDUFB6 SLC1A5 MT-ND1 SLC25A3 ATAD3B COX7A2L OXA1L FAM162A SLC25A5 ATP11C ABCB7 BCS1L COQ8A CLCNKA NDUFB8 ALG11 NNT COX4I1 SCAMP3 OR2S2 MIMS1 MTNAP1 MCUB DNAJC19 OR2T27 CCDC180 SLC25A28 AFG3L2 SDC2 COX7C ATP1A1 SLC38A2 SLC25A35

Column: NIHMS1006645-supplement-Table_S6.xlsx-Biotinylated_Transmem_Mito-geneSymbol
Caption: sharp contrast, we identified 1,695 biotinylation sites using the antibody-based-enrichment workflow (Fig. 1b and **Supplementary Table 6**)
Genes (57): ATP5PB MT-ATP8 MT-ND1 COQ8A PARL PNKD DNAJC19 SLC25A35 SLC25A28 ACSS1 ATAD3A SPNS1 SLC25A20 MIMS1 SLC25A5 AFG3L2 FAM162A SLC25A11 OXA1L MFF TMEM223 ATP5MK TIMMDC1 TIMM50 ABCB7 MCU CYC1 IARS2 SLC25A33 SLC25A40 ALDH6A1 IMMT TMEM65 TMEM70 CPT2 NDUFB8 SFXN1 NDUFB3 NNT LBR COX7A2L BCS1L NDUFB4 LETM1 COX4I1 SLC25A42 SLC25A3 CCDC51 SPG7 CPOX FDPS SLC25A24 SLC25A15 COX7C MCUB NDUFB6 ATAD3B

Column: NIHMS1006645-supplement-Table_S6.xlsx-Biotin_Transmem_Mito_Topo-geneSymbol
Caption: sharp contrast, we identified 1,695 biotinylation sites using the antibody-based-enrichment workflow (Fig. 1b and **Supplementary Table 6**)
Genes (21): LETM1 CPT2 IMMT TIMM50 COX7C ATAD3B NNT NDUFB4 PARL ATAD3A SPG7 CYC1 NDUFB8 SLC25A24 BCS1L SLC25A3 SLC25A20 NDUFB6 OXA1L MCU DNAJC19

Column: NIHMS1006645-supplement-Table_S1.xlsx-SA_Enrich_Proteome__2Replicate-geneSymbol; NIHMS1006645-supplement-Table_S3.xlsx-SA_Enrich_Proteome__2Replicate-geneSymbol
Caption: peptides to nonlabeled peptides, 129 biotinylated peptides were identified by LC-MS/MS analysis without enrichment (**Supplementary Table 1**)
Genes (649): FDX1 DAP3 QDPR IDH3B DLAT LRRFIP1 MRPS30 ECH1 ALKBH1 HDHD3 UBAP2 EEA1 ST13 PUS1 CDK5RAP1 HSCB NDUFAF7 MTRF1L ZYX MRPL44 OGDHL MRPL4 NDUFS8 ATP5PB MCCC2 ERAL1 QRSL1 NDUFAF4 MGME1 ADO DOCK7 MARS2 C15orf61 PRKAR2A CIRBP NOA1 ABCB10 CPS1 TRMT11 GAPDH METTL15 MIPEP ATAD3A AK4 MRPL47 NUDT8 PMPCB MTPAP PNPLA8 SHMT2 TRMU SUPV3L1 TFAM SEC16A MRPL49 NDUFS3 HMGCL DAGLB PCM1 HSPA4 ETFB PNPT1 MRPL12 ACOT2 FLNC IMMT SUGCT ADSS2 PHF3 PDHA1 PDSS2 NDUFV3 TMLHE CAP1 RCC1L PFN1 PABPC3 ALDH7A1 FUS PTCD3 PRRC2A ACSF3 HADHB ARG2 CARS2 TRMT1 PNKD HIBADH PPOX COX5A NIPSNAP3A SFSWAP PRORP MRPS33 SRGAP2 MRPL19 GTPBP3 MRPS14 LASP1 YBX1 AARS1 GBE1 NIPSNAP1 MALSU1 ACADM THNSL1 TBCB TCOF1 SLC25A12 NUDT19 MRPS24 C1QBP GOLGB1 MOCS1 TMF1 PPA2 EZR CLPP FLAD1 DARS2 OGDH RIDA NADK2 SMN1 FASTKD4 FAHD1 NDUFAF1 NME6 MRPL10 KLC4 RCN1 NDUFS2 CBR4 SUCLG2 RBFA NDUFAB1 OLA1 SPTBN1 MRS2 HINT2 GOLGA2 HARS1 SKA3 GLUD2 CS MRPL54 MRPS7 ATXN2L COQ8B ALDH5A1 NLN QTRT1 SLC4A1AP MCAT PIK3R2 ATP5MG REPS1 TASOR HADH PARK7 NT5DC3 APC PEPD AFG3L2 IVD TACC3 DGUOK GSR MTNAP1 ZNF318 DECR1 MTERF1 NDUFAF2 EARS2 SLIRP CORO1C COQ8A REXO2 ATP5ME OSGEPL1 PTGES2 NSUN4 ARID1A TXNRD2 MRPL50 MRPL1 PTGS2 AFDN TCAIM NLRX1 NDUFA12 RIF1 GCDH FECH GRPEL1 EEF1D PDHB LYRM2 MSRB2 HNRNPR WARS2 PITRM1 SIRT5 MRPL41 FARS2 OXCT1 PDE12 MRPL35 ELAC2 MECR NFKB2 DBT GFM2 COQ6 TAF15 BCKDHB HSD17B10 MRPL43 FUBP1 HIBCH COQ9 ACSM3 MRPL40 ISCA2 SPRYD4 GFM1 SYNE2 SNX9 UQCRFS1 PYCR1 ACADVL DMAC2L SYNCRIP TMEM65 ACOT9 LYRM7 CPOX PDPR MRPL22 COX4I1 MAP4 IDH1 ACTN3 MTERF4 MRPS25 ATP5IF1 UQCRC2 ACTN4 NDUFS7 MRPS34 SIRT3 GATB MRPS18B GPX1 POLDIP2 ACSF2 ISYNA1 UBA6 GUF1 LRPPRC ATP5MF-PTCD1 MRPL46 DBN1 ECHS1 GPHN TRMT10C PRDX5 NDUFB10 NDUFB9 FYCO1 ANKRD17 ABHD10 SETD2 CLPX FASTKD3 MRPS6 MRM3 SDHB MRPS9 CCDC6 GATC SLC25A33 MRPL21 ARHGEF7 TIMMDC1 FPGS PPIF CARM1 IARS2 ACAD9 CLTC SLC25A40 ISCU PRRC2B TP53BP1 NDUFB6 CRAT MRPL30 FASTKD5 IDH2 SERBP1 PRRC2C NDUFS1 YARS2 NAXE MRPL42 ALDOA ETHE1 NDUFA2 GLDC ANGEL2 MRPL58 STIP1 PDE4DIP BCAT2 ALDH1B1 PPP4R3A IDH3A CCP110 TWNK MRPS23 MRPS35 ALDH4A1 ACAT1 ANLN TXLNG CYC1 ACTN1 HGS PLPBP PLS3 ACOT1 FDXR CKB NDUFB5 MRPS16 NME1 RELA SF3B2 CNOT12 SSBP1 ATPAF1 UBAP2L TACO1 AARS2 GLUD1 NNT PDLIM1 NDUFV2 PRDX3 AK3 GOLGA4 LONP1 ALDH2 VWA8 MRPL15 PTPN11 TIMM44 MRPL24 SOD2 UQCRC1 MRPL38 ATP5F1A PDCD4 HARS2 MRPL28 ATAD3B IDE CIT CCDC51 CHCHD3 ALDH1L2 MTERF3 KYAT3 NDUFAF3 CSTB NDUFA9 ABCB7 MIA3 AKR7A2 HSD17B8 CEP170 ANXA11 COX5B NFU1 COX7A2L CIAPIN1 NDUFA7 MTG2 NT5DC2 BCKDK MDH2 AKAP13 ACADSB CTTN VARS2 CCAR1 GRHPR PDF MRPS22 GNPDA1 ACOT13 IQSEC2 MRPL18 NUBPL CHCHD6 SF3A1 MRPS2 BRK1 PDHX MRPS10 TARS2 MRPL2 FDX2 TSFM TFB2M SPAG9 MSN PABPC1 LAP3 MRPL45 WDR91 GADD45GIP1 MRPL27 EIF4B CCDC90B MRPL48 ETFA POLRMT NDUFAF5 TK2 CORO7 NUDT6 AASS NDUFA6 EWSR1 NME4 MTO1 LYPLA1 PTPMT1 PREPL ACSS1 SARS2 OXNAD1 MRPL9 VCP PPTC7 LYRM4 IK SDHAF2 MRPL55 SMARCE1 HSPD1 FDPS LIAS HMMR SDHA MLYCD ALDH18A1 DLST NDUFS6 DMAC2 TAGLN2 RRBP1 NDUFV1 BCS1L GLOD4 POLR3B C8orf82 DNAJC30 VCL DLD XPNPEP3 KHSRP ME2 MTHFD1L FAM162A LARS2 ETFDH PARS2 PYCR2 STOML2 NIPSNAP3B MTHFS ECI1 FASTKD2 BCKDHA NIF3L1 TPM3 PGRMC1 LETM1 MRPS26 KIDINS220 SUCLG1 MRPL20 PDK2 RDX GLRX5 KHDRBS2 RARS2 MRPL3 NFS1 ALAS1 SUPT4H1 PDSS1 PRC1 MMUT POLG PDP2 MRPL13 RSAD1 FAHD2A CAPRIN1 TFB1M CRYZ MTIF2 YLPM1 TMEM70 DLGAP5 ECSIT TST KATNB1 GATD3 UACA TRAP1 DHX30 DENND2A MRPS27 MRPL17 KTN1 HAGH ATP5F1D PCMT1 TJP1 PDP1 TRMT2B APOB ARHGEF12 MMAB LSM14A CEP350 SAMM50 DNAJA3 RPIA ALDH1A2 FXN MACROD1 MAPRE1 MRPL37 WBP2 L2HGDH MRPL11 TSG101 MPRIP ACO2 GRSF1 FH UQCC2 PABPC4 SRI NIPSNAP2 ACAA2 OXSM CHDH GTPBP6 HSDL2 RTN4IP1 HPRT1 PPP3CA IBA57 PMPCA TEFM GRPEL2 HSPE1 EIF3J MPST ECI2 MRPL23 GRIPAP1 GPT2 PAICS TPR MTFMT DIDO1 GTPBP8 MRPS31 WNK1 IDH3G HADHA GIGYF2 TFG POLG2 UQCC1 BCLAF1 NDUFB3 ATP5F1B TXLNA DNAJC19 PFDN2 MRPL39 TPM2 RPAP2 MRPS18A ATP5PO GSTM3 WDR62 HSPA9 OAT AFG1L PHKA1 CPT2 FLNA KLC2 DNAH9 GLS PPP1R12A MRPL57 NDUFB8 PDK1 SPTAN1 AKAP12 METTL8 ARFGAP1 ACAD10 KGD4 PDK3 MTHFD2 FASTKD1 SUCLA2 NUFIP2 GCSH GOT2 TXNRD1 MAP1B ATP5PD SLC25A35 ALDH1A1 SEC24C ACAD8 DGLUCY PCF11 NDUFA5 DHTKD1 COQ3 CENPF SPR PUSL1 ALDH6A1 TRMT61B

Column: NIHMS1006645-supplement-Table_S5.xlsx-SAEnrich_biotin_sites_2Reps-geneSymbol
Caption: were identified in total, of which 38 were detected in two or more replicates (**Supplementary Table 5**)
Genes (33): LRPPRC ATP5PO IMMT TRMT10C ALDH1B1 SSBP1 HSPD1 DRD2 SETBP1 CS TUFM ACAT1 UQCRC1 TAGLN2 SEC31A ATP5MG TRAP1 ATP5F1B LONP1 LRRC14B ILKAP HADHA ALDH18A1 HSPE1 AP3B1 OAT COX5B PTCD3 NDUFAF4 ATP5F1A TUBA1C HSPA9 MIPEP
